Paper: PMC11297140 (part 1 of 2)
Source: Rummagene, which extracts columns of genes from supplementary tables. Genes are given as human symbols even where the study used another organism, and not in the table's order.

Column: 42003_2024_6568_MOESM5_ESM.xlsx-DEGs_LUAD_Tumor_vs_Immune-DEGs_between_LUAD_Tumor_vs_Immune_samples
Genes (807): ZNF208 CDC50B LMO7 SLFN12L DIO2 TSPAN6 SSX2 PEAK3 DCN CHRNA1 SIGLEC10 S100A4 PRDM1 ENO1 IL2RB CNGA1 TM4SF1 TCEA3 PGRMC1 POLR2I MUC1 C19orf33 DOK2 LILRB2 SCRIB C1QB MAPK13 RIDA PPP1R18 SPTSSA FCGR1A AIF1 PRKAA1 KCNS3 TCAIM MUC19 NAPSA FCER1G BGN PAIP1 POLR2K ZNF442 GALNT18 LIMK1 S100A13 PTP4A1 VKORC1L1 UBE2H SLC25A37 CD19 CD59 C5AR1 AGRN WFDC2 BPGM RAB25 TNFRSF4 ESYT2 P2RY8 PIK3CG STXBP1 CSNK1E PRDX5 FERMT3 EVL CCN2 B4GALNT3 TGFBR3 PRODH MAOA LMAN1 ITGB4 SUPT4H1 EMILIN2 GABRE EIF6 CD2AP CELSR1 STEAP4 CDC42EP1 CD2 DGCR2 SDC1 TSPAN3 SFTA2 WSB1 SMARCA4 PCYOX1 ATP2A2 EGFR CNOT11 MICAL2 XPR1 PLXDC2 LAMA5 WIPF1 PNMA1 ERRFI1 ABCA3 CD4 CDC42EP3 PRAMEF8 FBLN1 MVP CD180 ATP5MK TSTD1 RGL3 RAB42 TRAM1 NUP155 PTPRC PRAM1 GALNT3 SOX4 TIPE2 LY6E TNFRSF10B CD86 ABCD3 ERBB2 CGN MINK1 RASAL3 DUSP6 ST14 GZMM GRB7 COL3A1 CERS2 DUS1L MTMR7 PTPRF CXCL2 CCL13 C16orf54 DGKD CYBB MTFR2 CD3D CPD ITGAL SHB TACSTD2 SMG5 JAK3 DOK4 KRT8 CD5 PTTG2 OR4C3 TREM2 AGPAT2 DERL3 PON3 GLIPR2 HCK DHCR24 MLF2 GYPC ADGRG1 CHAC2 OR1D5 WNT8B BCL2A1 CUX1 CYB561 SLC34A2 GPRC5C RAB5IF NPC2 C1orf162 PABPC1L WWC1 CFB CPA3 CD93 PYCR2 POLR2H NKG7 NDUFS6 MARCHF6 GZMA TLR8 PREPL CDC42EP4 GPRIN3 PLA2G7 CXCL13 UBL4B LPCAT1 C9orf153 LRRC25 LPXN SHROOM3 GGTA1 LSMEM2 CILP CD68 PPFIA2 TXNDC17 F11R KITLG TBC1D28 LAMC1 IGFBP7 ANKRD44 ELK1 LPAR6 CSF2RB OLFML2B YAP1 SIAH3 MGST1 GSTP1 MZB1 EXOC7 ELF3 RASEF GPR65 PAM HMGB3 PTPN13 MARCKS TRIO OR5H14 GFPT1 LDB2 CTSW UBE3C ITGA2 DPP4 RNF43 CD72 POR KRT85 FOXO1 OSMR OSCAR NKX2-1 DCBLD2 PYGB APP TFEC DDAH1 FOLR2 NCKAP1 HSF4 STX1A EPDR1 LRP1 ZNF316 LILRB4 FARP1 SPARC PCOLCE TAX1BP1 MYO1F CAPN8 IQGAP2 NLRC3 ATP1A1 SELENBP1 DCK SRI SPOCK2 LGALS3BP TRIM2 ADAM33 SFTPB FAM174B LAPTM4A JPT2 NME1 EIF3E COL4A1 GRIK1 PLEKHO2 TIGIT ADCY7 ST3GAL5 ZNF175 PCDH11X ARRB2 CLDN3 TM6SF1 CD8A MPEG1 ID2 LST1 SMURF1 CAV2 SLCO2B1 HOXB2 PIK3AP1 MMP7 EPB41L3 C1QA FAM236B SLC25A23 QSOX1 SIGLEC1 TNC POSTN SH2D4A PIP4K2C DSP PARVG MYOF PON2 DHX40 SRGN ITGBL1 BAG3 PRKCB ITK EIF3B RAB18 ZNF705B OR2G3 CCDC102B ERGIC3 MBIP SCARB2 TRPV2 PPP1R13B CD14 PLEKHH3 RBPMS RGS19 FNBP1L MORF4L2 EMP3 MLPH TOP1 DSG2 GLS CD79A MMP2 FCGR2C ANKS6 GNG2 KLHDC2 PERP F13A1 PRAMEF20 P4HB MAP4K5 LAMB3 NLRP1 ANK3 YIPF3 LCP2 LAPTM5 CYTIP CTNNB1 IKZF1 BAIAP2L1 APOBR C5orf22 MLEC IRF8 CNPPD1 CMTM4 TRIM37 WDR43 PAWR NAIP SPTBN2 ZBP1 GMFG CD48 ERBB3 SIRPA ITGA3 ARHGAP9 NAV2 TAGAP SLAMF6 SGPL1 LPCAT2 A2M LSP1 PKN3 ECPAS TCIM CTDSP2 TFPI CCDC47 CD37 SRD5A3 LMO3 ASPH CCR8 HOOK2 XAGE1A CCNY DEFB103A PECAM1 SELPLG CCR4 KLF17 PXN PRRX1 PPA1 MYOT LCK NDUFB9 CCR6 PTK2 PPP1CB EVI2A TBC1D4 ADAMTS7 THBS2 ERV3-1 METTL23 AP3D1 IRX5 COX14 TLE2 GOLM1 ARHGAP12 ESRP1 SLAMF7 NACC1 RBM12B HCLS1 ATP1B1 ARHGEF38 SMIM3 SGPP2 PHLDA2 SAMSN1 TNFAIP3 COPS6 HIP1 VSIG4 TP53TG3F ZNF582 IFT57 SERPINB9 JCHAIN TPSAB1 KRT19 ANXA3 PTAFR LUM RIPOR1 ITGAV BIN2 AVL9 NDNF OCIAD2 BCL2L1 TMEM176A HGS TIMCC CILP2 THOC2 MET GPR183 CTTN ARPC1A GNPNAT1 AQP4 NCOR2 EPCAM CYB5A JAK2 SFTPD SF3B6 SLC15A3 KRABD2 TAGLN2 NET1 RPL37 LILRB3 CRABP2 EVA1A SIPA1 GALNT10 YIPF2 MPP1 MAN1C1 PCBD1 SPEM1 TMEM54 SCIMP WASL PKP3 FCGR3A TMEM119 TMEM176B PTGIR CPLANE1 MPP7 SLC8A1 STAB1 CD200R1 CRACD OR52R1 COL1A2 SLC7A7 F2R PSTPIP1 ADGRF5 CAPN1 GPSM3 SPN RNF166 ROS1 ADK ATP2A3 SCN2B WAS FAM78A CTNNA1 MAGI3 GAPT TRIP6 PLPP2 KRTCAP3 MYO6 ADIPOR1 VCAN RABGGTB PARD6B SNX33 RPL8 NFKBIZ HK3 LIN7A PLCG2 ZC3H12D CYTH4 MTRR ADA2 ENTPD1 ARHGAP25 CLDN4 NRGN PLEK SAMD3 SYNGR2 DOCK2 ITGA5 HAVCR2 CCNI2 TIMP2 BTLA ECE1 CRCP B4GALT5 RAB17 PKP4 CYSTM1 CSF3R AQP1 S100A6 PRDM13 MYO5C ABCA6 CD163 TNFSF8 IFRD2 PPP1R14B MSR1 ATP8B4 PRKCG MFAP4 ABCA4 RAB3D DPY19L1 RSPH14 IRF4 GAS7 GALE SH2B3 KRT18 TCF4 PLCH1 ATL2 RASGRP4 SP140 HNRNPCL2 BNIP3 TEX15 NPPB NDUFAF8 CUL3 SCNN1A ITGA4 OR1E1 PTPN7 SCOC CMKLR1 ITGB6 EPS8L2 EZR ITGA11 LRIG3 OLR1 FPR3 CD226 LDHA PSMA6 CD55 AEBP1 MYO1B RARRES1 KRT7 CD248 GPR34 LRRC32 LACTB2 CD46 GNB4 VEGFA HES1 SIPA1L3 ETS1 CLDN7 TMC8 SHISA3 OR3A2 CD27 FPR1 EFEMP2 TMEM63A SEMA4B LSR TSPAN13 AHCYL2 COL5A3 CCNJL LPP GPRC5A BSG LRBA MPZL2 LAIR1 LGALS2 VSIG1 ERGIC2 APLP2 CD9 COL5A1 MIB2 SMOC2 EMP2 LCP1 BZW2 TACC2 CD52 ACSL5 MS4A7 SPINT2 CNIH4 CLPTM1L DENND1C PGF KCNK5 GLO1 CDK16 KIAA1217 MRPS24 SPON1 IL33 CRIM1 GIMAP7 EVI2B ITGAX MAGEF1 SLA MAF IRX2 TRRAP MS4A6A PLA2G15 STAT4 SDC4 SLC25A29 EPB41L2 PLAGL1 ABCC3 DTX2 FXYD3 NHSL3 SASH3 TSPAN2 EPS8 MYLK TMEM165 LIMD2 IGBP1 SPINT1 BUD31 STEAP3 CDS1 ABHD11 TLR4 LGR4 FGD3 TMC5 ITGB2 CSF1R TOP3A KCNAB2 APOE SPI1 LAMA4 TLR7 IPO4 GTF2I CD151 ABI3BP LAD1 MAL2 CCL5 CLTC USP17L7 OR2T5 FMNL1 MRC1 PLXNC1 PDZD8 SYNGR4 ENAH ADAP2 ATP11A GPR155 COL6A3 CORO1A CD53 MANF CDH1 ASCL2 TM7SF3 LAPTM4B NPL IL7R PRAMEF17 SELL ICAM1 CAPN2 SERPINF1 ZDHHC9 GIMAP4 AKAP1 TRAP1 NEDD4L NR2F6 PDCD6 PLS3 LAX1 DNAJC30 ZEB2 TOM1L1 GASK1A RAC2 IL10RA NLRP3 PPL FBXO28 SLC35E1 ESRP2 MEX3D ARHGAP4 THY1 KIAA0319L BCL9L NSUN2 DDR1 SERPINE2 RAI14 SEMA4C RBM47 HIBADH EPHB4 TRMT2B ZNRF3 RAC1 GPATCH8 DSTN NCKAP1L KIF13A RASSF2 NARF ULK1 CUEDC1 PPDPF RAB8B PILRA SH2D1A SIRPB1 PLCB2 ADGRG5 DEFB106A CANT1 KCNS1 CTLA4 ZNF254 CLEC7A THEMIS TKT PLEKHO1

Column: 42003_2024_6568_MOESM6_ESM.xlsx-DEGs_NSCLC_R_vs_NR-DEGs_between_NSCLC_responder_vs_non-responder
Genes (659): PRXL2A UQCR11 FRRS1 PARL UBA1 IFNLR1 ANKK1 LIG1 KRIT1 RPLP0 KLHL14 ABCA7 LCE3D ACOT7 DARS1 SERPINB4 PTPRU XCR1 FAM47C RPS8 MRPS33 AGK SNX3 VEGFA SSH2 TRIM62 RPS5 AUH GAGE10 SNX17 SMIM10L2B IRS1 OR10P1 TSTD1 CRABP1 EIF3E PLEKHG5 CBX6 EEF1G RPS18 GRM2 PLG PABPC1 ACTR8 RPS13 NPAS1 PERM1 LAPTM4B LILRA6 HSPG2 INHBA KIFC3 RAB2B RPS12 RSRP1 RACGAP1 SSR3 LDHB RPL36A H6PD FUNDC1 LAYN NMUR1 CCR2 UPK3BL1 DDX10 EPHA2 DRC9 RPS15 RPL27A TRAPPC5 WDR75 KCNS1 RPL41 SLC12A4 OR2T8 AQP12B RPS20 RPL35 EEF1B2 MRPL45 RDH16 G3BP2 SSR2 KLHDC8B UQCRQ DEPP1 CUTA RPL5 PDIA5 HEBP1 RPL18A ATP6V1A FAM120A GPR176 HOXC13 FOXR1 HNRNPA1 TAOK1 HES1 MRAS RPL15 ACKR1 ZNF704 ATP5PD CALM2 RPS10 COL17A1 TMEM127 MAPK8IP1 RNASE6 UBE3A CYB561D1 PIK3R5 PSMB5 RAPSN ENPEP AQP3 CDH7 CLDN10 DTX1 OR4F15 SLC8B1 LIMK1 TEPSIN FAM43B NAP1L1 WBP11 DNPH1 EPHA4 DZANK1 YBX3 DOCK7 MAP6 PSMA2 MAGEA2 DYNLRB1 CFAP53 RPL28 ZYG11A FYTTD1 NR2C1 RPS4X RPL23 PLA2G4E PPP2R3B TBX6 C11orf68 WSB2 SOD1 MAB21L4 P2RY6 H4C5 RPS25 KLK10 CR1 PIK3R6 TNFRSF8 RPS14 TOM1L2 SLC25A4 LAMA5 CIMAP1A ASGR2 CYP1B1 RPS19 RPL31 CAPZA2 CCR1 GPHN RPL4 ALDOA RPS29 TRIML2 NAA50 RPL35A XAF1 ORC3 PFDN5 RPL21 ZDHHC15 CHST13 CYB561D2 GATA4 SND1 KLHL17 TOMM20 LRRC47 WFDC1 OAS3 FKBP8 PIGF CRYGN TSFM ESPN CPT2 ANKRD30A PLEKHA4 FOSL1 RPL13A RPL32 CYP2D6 RPS17 ISG15 OLFML2A RAP1GAP ANP32E ANKRD54 COX6B1 INTS13 KCNMB3 CATSPER4 PSMD11 ST6GAL1 CAPN7 RIGI FUT7 UQCRB IAH1 JPH2 RPS21 NTAN1 RAET1E EPPK1 NXF1 CCDC185 TATDN1 TGFB3 OTUD6A KDELR1 DBN1 NPDC1 RPS6 CLN8 VWA5A STYK1 RP2 PIK3CB CCRL2 RPL7 MROH1 KLHL22 XKR8 NAPRT PARP10 C15orf62 MCPH1 HGD OPN1MW TAAR9 TEX28 PSG5 DCUN1D3 ZNF107 RPLP2 PABPC4L SLC35F5 MAPK12 ARHGEF19 ATP23 MAGEA9B YJU2B ESS2 SERTAD1 H1-2 AGPAT4 CARD14 RPS16 MYBBP1A CPNE2 CLSTN1 TREX2 NINJ1 TAF10 LTA4H ZNF705B PCBD1 EIF3H RPEL1 UBXN11 HELZ2 POLR2J RNF181 MMP19 GLUD2 ERV3-1 UNC13D ZNRD2 SULT1A4 ZBTB39 JCHAIN UBE2D3 KCTD11 KIF1B HLA-DQB1 EDARADD RNF223 RPL27 DDX60 DDX4 DIAPH2 ATP6V1F TWIST1 RPL9 ZNF461 PHAX PJA2 ARL4A RACK1 SPRR1B ANAPC16 CBX3 HPDL NRAS CXCL13 ZNF585A DYRK4 RPS24 SPDYE5 TTLL3 ACAA1 ZSCAN10 USP48 IL15 OR51D1 RPS2 SELENOH RUNDC3A EPHX3 RECQL5 PARS2 MUS81 TMEM198 SF3B6 LMBRD1 PRSS21 RPL19 TOMM6 SET GLT1D1 SERINC2 CCNC SETSIP RPS27 KCTD18 H3Y2 DNMT3B CLDN7 KCNG1 MRPL33 SZT2 LSM6 RPL38 HINT1 DCAF6 HYAL3 AKAIN1 EZHIP CLEC4A HSP90AB1 CPT1C NDN DLEU7 MMP3 EIF2A SGCB ATRAID HDX PTGES BTBD19 RABGAP1L PRDX3 RPL37A VAV3 USP39 ZNHIT1 KLK13 CFAP68 PI3 PTP4A1 RPL29 RPS27A SEC62 MTURN ENY2 DYNLT2B ALX3 CHLSN OR2A4 NBPF14 SNX20 RRAGB STARD3NL CENPB PRPS1L1 ZCRB1 SLC7A14 EGLN1 PXDN ZHX2 NTAQ1 HS3ST3A1 APOBEC3A SLC35E4 RPL13 IL6R DERL1 ZNF560 CAMK1D EIF4G2 ZCCHC12 NACA SGPL1 ANKS6 BPNT1 THEM6 RHBDD3 RPS23 ARHGEF40 FRA10AC1 CLDND1 UBA52 CATSPER2 GNAS RPUSD3 NEUROD4 IL22 RPL10 RSL1D1 IFI6 RPL30 RNF207 RPL11 SLC25A24 NDUFA8 RPS28 ATP5PO RASGRP4 BLVRA RPS9 CSF3R MIB2 RPL34 E2F8 SHPK F3 CALML6 KRTAP11-1 NUTM2F AMOTL2 RPL12 DDX24 RPL37 P4HA1 BNIP3L C9orf40 ZBED3 ROGDI OST4 MYCL SERP1 CCL22 C22orf31 TOMM7 MDP1 USP17L3 TRMT1 NR1I2 EPHX1 INO80C NFIB HMGN3 DENND6B TMCO6 MBNL1 POLR2I LYSMD4 UCHL5 LILRB3 HBB PAQR7 TARBP1 CCNI RPL36 RNF175 GBP3 KLK5 AIMP2 RNF7 REST FTH1 FAM47A NMRK1 SECTM1 LCTL RHOJ CTAGE1 RPS7 EPS8 B3GNT2 SCO2 PITPNM1 CXCR4 RASSF10 SACK1C TERT CLCN5 MYOC LIG3 USP17L12 MZB1 SEPTIN11 GSTK1 RPL22L1 RPL17 H2AC6 RPL10A LRIG2 AQP6 TTLL8 IER2 PNRC1 GLIS1 CCT7 OXER1 LAMB2 FXR1 ALPL SYT8 TNFRSF6B UACA PF4 HIKESHI EFHD1 GOLGA8A RTRAF AKIRIN1 SERPINB3 SBNO2 OR1L8 RPS3A TNC FGF19 NGF ECHS1 URI1 DNAJC16 CD36 PALMD TMEM263 RPL8 KLHDC3 SPRR2G UPF1 UBE3C PXMP4 SPRR2B RPL14 HOXB3 SEC14L5 NACC2 RPL36AL RPL6 TMEM234 MPPED2 TNFSF15 FOXC2 RRAGC HSFX1 GSDMC MPIG6B OR2A7 NIPSNAP1 PAICS NCCRP1 SERPIND1 HDAC11 EIF4A2 GUK1 DBI PRKAR2B PCDH17 COX4I1 OAS1 PIKFYVE COPS4 OSGIN1 CD34 SUMO3 RPL18 ATG7 TSR3 RPL7A RPL39 RPS11 GATB TNNI1 KRTAP12-2 SLC35C1 EXOC1 GALNT12 KLF2 RPS15A RAB7B PSMB3 UBL4B APEX1 CD163L1 FAT1 HES4 ABR GNL1 MAP7D1 SCRT2 TTC19 ZNF354C SLC52A3 CKMT1A NFYC NDUFB9 RAD9A MOV10 RPL24 WAS NOL9 NOC2L KCNK6 PTGER4 USP17L11 KCNH5 NME2 HMX3 LYPLAL1 DNAJB9 PIGY SGCA HOXD11 GTPBP6 IKZF3 TAF13 ZNF335 MAGEA10 CNTLN PAPSS2 CRLF2 TMT1B EPM2A TMEM243 RCHY1 XXYLT1 UTP3 SAP30L EIF3C PABIR1 GATA1 OPN1MW3 GAGE1 RPS3 SPIB

Column: 42003_2024_6568_MOESM6_ESM.xlsx-DEGs_NSCLC_Tumor_R_vs_NR-DEGs_between_NSCLC_Tumor_responder_vs_non-responder
Genes (875): AIFM2 SUMO3 BORA MRPL1 MAFA GSTK1 SEC62 VAPA ATP23 ZSCAN18 OR2T6 PAQR5 REG1A LUC7L2 HDAC11 SLC8B1 STAT6 C15orf62 IFNLR1 GCNT3 MRPL45 PSMD13 SSH2 ZNF431 EPHA2 CHL1 MAP3K5 CRLF2 RPL18A ZNF536 FIS1 ATP5MK SLC27A4 TXNRD1 CLIC3 TAB1 SH3RF2 PINK1 USP29 UPF1 SERTAD1 GALNT12 PPP1R1B MZT2A PLAGL1 RPS15A SUMO2 RPS15 RPL21 BMP4 CYP26C1 RPL37 RPL28 EPPK1 PYGB LCE3D DYNLRB1 PLA2G4E RPS28 SOD1 UTP3 SYNPO2 C2CD2L RPS27A TIMM9 WSB2 TERT ODF2 UGT2B15 PHLDB2 SERPINB4 LYSMD4 RPS18 SLC12A4 ABHD5 SPRR2B RPS9 TBC1D24 NPHP4 FXYD5 HERC1 PSMB5 PLEKHB1 DMAC1 ZBED4 RACK1 RPL35A ATP5PF FAM110A RPL24 ATP6V1F EHD2 ANTXR1 SLC30A7 XAF1 COXFA4 LRP4 GRK5 P4HA1 RNF207 UACA CAPN3 STRIP2 ESS2 GNPDA2 OGFR STARD3NL NOC2L TAX1BP3 RFTN1 LYPD3 PLPP3 ATAD3C RAB2B UNC13D LRRC24 IRF7 DZANK1 TLN2 RIGI CDIN1 C22orf31 NODAL CLDN10 MAPK8IP1 HELZ2 SPACA7 JARID2 RHOT1 PBX4 PARP10 EPHX1 PCBD1 RPL36A SLX4 MYOC GPANK1 VWA5A ANKRD29 NTPCR ANKRD40 MMP25 CLDN17 ANAPC16 SMIM10L2B TMEM201 TBL1XR1 RPL12 PI3 KRTAP10-12 FOXR1 EPCAM SLC4A3 DESI2 MMRN2 CREBZF UROS NOL9 TARBP1 SLC52A3 ASGR2 RNF138 APAF1 OLFML2A CNTLN MPZL1 RPL36 SELENOO TNC PITPNM1 SAP30L OSGIN2 CCDC8 RSRP1 JPH2 RPS2 HSP90AB1 PTGES TPST2 RPL15 UQCRB KPNA4 DAP KLK10 EPHX3 PLGLB2 PLEKHG5 ATL3 COL11A2 STMN4 PUM3 ALPL SLC29A1 FKBP9 MRPL23 OS9 PRSS21 HSPG2 MX2 AIMP2 MICAL3 TOMM70 PAQR7 GSTT4 TFF2 AQP3 LSP1 P4HA2 APBB3 NCBP2AS2 SLC12A6 MRPS24 EPM2A SERPINB3 PHYHD1 BRIP1 RPL38 KLHL8 SNX17 RNF181 ITFG1 TMEM179 CCR2 RPS4X FOXC2 LRRC4C SPIB DEPP1 GBP3 OR1D5 PPP1R18 SPTBN5 SMTN CPNE9 NDUFA7 CD34 IPPK EIF4A2 NMRK1 IL22RA1 STXBP3 APOL1 NOL11 RAVER2 CNR2 DENND11 TMEM198 MRPL17 C1GALT1C1 AKR7A3 WAS ZNF335 BMP2 SATB2 SBNO2 TSPAN7 BNIP5 ATRAID BAK1 PPP1R15A PSMD11 ZNF106 GOLIM4 KLHL17 LDLRAP1 COL17A1 ULBP2 SLC37A2 PFKM TTC19 RECQL5 CCR1 KIT RPS7 ZNRF1 ENPEP LAMA5 PLK2 GCH1 NPM3 CYP17A1 KRCC1 RPS16 ALKBH7 CEP164 IRGQ SPAG17 DNAJB9 SH3BP1 TCF7 ZHX2 MST1 TSFM HOXC13 EBAG9 VEZT DHFR MBIP ZNF707 SCRT2 PRMT3 RNF13 MAPK8IP2 GPI EPOR ENY2 FGGY LPCAT4 INSL4 INTS13 MPIG6B ACOT7 PLD2 TRAF7 WBP2 ISG15 BTBD18 CYP2D6 OAS2 MTFR1L USP19 DAP3 ITIH4 LCMT1 RPL19 TYMP RPL23 RDH16 FAM181B F3 CATSPER2 ZNF497 ZNF680 CAMK2N1 KDM1A MERTK GRM2 NDUFC1 ATP6V1A SMCR8 CAV1 KCNMB3 HGD PSMC2 VEGFA SCML1 CCNC SMIM11 UQCRQ SUPT16H TMEM234 SND1 AGPAT1 SOBP SNX20 EIF3H LAPTM4B CLEC7A RABGAP1L RTBDN MET MOV10 CHGA PDE2A EIF2A CPNE1 ACTL6A ABCC2 PCNP KCNS1 HYAL1 RRAGC AGPAT4 LRGUK MUS81 PLEKHM2 ZNF316 ATXN10 IFITM3 GSDMC RPL7A ZCCHC17 ERICH1 CPPED1 MAP7D1 CCNI SHISA3 IL36R CBX3 ZNF165 ST6GALNAC3 NINJ1 CDK5R1 ACAP3 DYNC1LI1 SPRR1B GLUD2 KRTAP5-11 LIG1 DPYD ALX1 RPS8 ABCA7 CXCL16 IL18 ABRAXAS1 CTNNAL1 CCDC66 GAD1 UNC93B1 SLPI MAPK12 PARL PARS2 RPL37A CAPN7 GADD45B GAGE10 MARCHF4 SMOX RBM12 FGD5 RAB6B SLC16A7 SLC4A7 NOC4L NQO1 ZFHX2 H3-4 RPS24 SEC23A IGSF23 NACC2 DTX1 RPS6KA4 RCOR1 PRRT1B DDX60 CLEC4A MIIP SPINK5 RPL34 TATDN1 STRA6 OAS3 TAAR9 PXDN RPL13 ACTR8 RUNDC3A RPL6 PPIP5K1 HEBP1 LRCH3 MARVELD3 RPL29 PODNL1 PRRG2 RPS25 UBL5 DDX4 RPAP2 DGKG CYB561D2 FXR2 PTP4A1 SERINC2 SLC34A3 SAMD5 SPG11 SPIN4 RSL1D1 PPP2R3A TRAF3IP2 SLC38A5 C18orf63 CCT7 RBSN HTATIP2 ADGRF3 SCN7A TMT1B RPS27 RPLP2 GGT5 ERBB2 AVIL GCSAM ATP13A2 DCUN1D3 CCSER2 UBE2R2 HOXD11 EPB41 DERA POLR2C KCNK6 RPS29 H2AC17 TMBIM1 PDE3B ANKRD17 CPD ANKLE2 PFDN5 ZNF507 RPL22L1 PPP1R3D FAAH2 TMEM38B TOMM6 CCNL2 PJA2 NEDD4 PSORS1C2 RPL4 FAABTP KLK14 ARL4A RPS20 MAP1B G3BP2 RPL9 KRTAP20-3 RAB7B SETSIP CHPF2 SELENOH ALDH1A3 DOCK7 HES4 LRRC47 DNMT3B MEST RPL35 ANK2 GOLGA8A STYK1 PPM1H ZNF549 COX11 FBXL4 ZNF22 GNA11 AKR1C3 MAP1LC3A ENDOU ANHX RPS12 TMEM222 RIPOR2 CATSPER4 DCAF6 DDX20 IGFL1 MKRN1 EPS8 GSG1L2 RPS14 TRIM17 PLEKHA4 ZMPSTE24 HENMT1 TALDO1 CYP39A1 CCNB1IP1 PAK3 SLC25A37 CARD14 C11orf68 TMEM263 ZBTB39 H2AZ2 CPZ PRXL2A PLAT UBL4B ZNF277 PVALB OR2A4 TMEM79 SEPTIN11 MRPS33 PADI2 KRT10 LRP11 CLDN7 CRACDL RPS3 SSBP1 KDELR2 DEFB1 RASSF10 SERP1 RNASE7 SLC7A2 SZT2 MTURN FABP1 RPS17 HDAC10 LILRB3 SPATA2 PHKB FBXO27 SECTM1 HDX EPHA4 POLR2I NDN SPRR2G MAGEC3 SLC35E4 C1QTNF12 ACTL8 PGM2L1 POTEG UBE2H ANP32E NCCRP1 OSGIN1 CYB5A CD36 RNF223 MAU2 TGFB3 PARP9 PTPRU SCIN THAP3 TOMM7 ZNF185 CALU GNPAT SCO2 P2RY4 AADAC KRTAP12-2 DGAT1 MRPL54 EGF EIF3E NABP1 SDAD1 FAM47A PPP2R3B MRAP2 SGCB LAYN RPS11 C1QTNF9B IFI6 IRGC IPO4 TKT CALM2 VCX3A GTF3A MRAS SF3B6 HOXA7 SENP5 KRTAP11-1 CYB561D1 L3HYPDH OAS1 APLF POU3F1 SLC35D3 MED13 NET1 RTKN NENF RNF187 SLC25A23 HINT1 RPS3A ARHGEF17 NXN CYP2S1 ZSWIM1 PLOD2 MPPED2 LUZP1 ZNF664 ZSCAN21 RPS23 CKMT1A CIBAR1 NPPB NFIB KLK13 ANP32B EEF1G ZNF32 KLK5 KCNG1 NME2 DAD1 FXR1 A1CF WFDC1 ATP5PO PABPC1 XKR8 ZNF746 ZNF665 CHLSN SLC25A45 ERV3-1 RPS13 SLC37A3 WFDC5 RPS10 TFF3 CNOT4 FARP1 ZNF75D PTGER3 RAPGEF5 CLCN5 ASAP3 CSTPP1 TSTD1 KCNT1 CCRL2 CAPZA2 ARHGAP44 LASP1 TRMT44 OST4 LENG8 NAPRT LY6D CAVIN1 INAFM1 RPL17 NFYC TTLL8 PCSK9 EARS2 NPDC1 GLMN NXF1 DENND2C NAGA OR10H2 MYCL OR52H1 LYPLAL1 FTH1 LZTS2 SPTB FAM131A RPL27 FRA10AC1 CDK6 DYNC2I1 ALS2CL KIF5C IFIH1 MRPL28 IL22 RPS5 ATG7 IRX6 VDAC1 NEBL LIME1 FKBP8 TOR4A AKAIN1 CTTNBP2NL PAK2 RPS19 H2AC6 SLC35B2 FBXO6 IL15 TNFRSF25 STING1 COPG2 MROH1 DERL1 HNRNPLL ZNF560 LRIG1 C12orf56 RPLP0 DCUN1D1 GTPBP6 TOMM20 RASGRF2 CAMK1 GATA4 NGF RAD9A UBA52 NCAPH2 P2RY6 CGAS RPL31 RPL7 SACK1C SLC25A24 WDR77 APOBEC3A FYTTD1 COX20 VAV3 MARK2 RPL36AL NR2C1 LAMA3 LRIG2 EPHB6 JAKMIP2 RPL10A MBTPS2 COX7A2L PRSS33 OR13C2 ZNF419 TTYH3 DCUN1D4 UBE3A SSR2 TMEM237 IKBKE LDHB KRT1 PSG5 PPP1R9A SMIM30 IAH1 ZNF697 RPL30 SLAIN2 BLVRA POMGNT1 TRMT1 HNF4A INTS2 DRC9 GPR32 NDUFB5 POLR2J SPON2 ALDOA DNAH1 CRYGB COMMD8 ZNF891 APEX1 LRIG3 MAB21L4 RNF133 DNPH1 GRAMD1C MLH1 CLEC14A ARPC1A RPS6 ESPN RPL27A TRIM62 OR2A7 AQP6 ACP6 ZBED1 MCPH1 SULT1A4 DGLUCY SAMD9 PIP4K2C

Column: 42003_2024_6568_MOESM6_ESM.xlsx-DEGs_NSCLC_Immune_R_vs_NR-DEGs_between_NSCLC_Immune_responder_vs_non-responder
Genes (386): RPS2 TRIM64C ZNF524 HEMK1 FOXP2 ZBED3 LTA4H LCE2B GOLGA4 MICB NOL7 XIAP PTGDS HBS1L USP30 MRTFB SERPIND1 SLC9A5 ANKS6 OVCA2 YBX2 HTR2C RNF175 AKIRIN1 SPIB SMAP2 GABRG1 RPLP0 H2AC15 SEC62 SLC39A10 KRT84 ALOX15 CTSB ABR PTGER4 FGF19 RPS15 UBE2J1 EIF4G2 FAM47C CDH7 SAP30L TRPV6 POLR1A RPL19 MLST8 PRPS1L1 HELZ2 MIS12 USP17L11 C20orf202 SNX3 SLC46A3 NACC2 TJP3 ABT1 B3GNT2 TNFRSF6B ZNRF4 HYOU1 FRRS1 OR14C36 SPATA7 MRPS18C GSG1 USP39 TNNI1 AKAP5 PIK3R5 LIG3 IL11RA COX7A1 CD163L1 CLCN5 SLC12A4 DNAJC16 PERM1 ZNF283 SLC12A9 RARRES1 RPL38 PARVB TFAM RTL1 SLC12A8 RAB29 AANAT RPS24 ESPN GTPBP6 HLA-DQB1 NHEJ1 GPAT2 HSPA13 AUH AGXT2 CCDC185 VWA8 SHARPIN DLD HSF2BP RPS7 EEF2KMT XKR7 PRSS27 ASGR2 FAM43B GBA1 OMA1 FKBP8 RPS27 OGT RPL13 RPL24 RPS16 NMRK1 RHBDD3 UBA52 SMIM12 HYAL4 ZNF461 HIKESHI F2RL2 KIF1B LMBRD1 TMEM39B EEF1G P2RY14 HRH4 TATDN1 NKAIN4 EVI2A RPS10 TAF6L NPAS1 IL1RAP SIDT2 GNL3 PHAX MLANA TTC39C TM4SF18 ODR4 TMEM247 BRIP1 NRAS PRDM13 BCO1 FBXL8 OTUD6A KRTAP11-1 ZNF107 CLDN11 TMEM102 DUSP28 DLEU7 PPP1R18 TERT FOXK2 DIO2 CFAP53 GPR176 WDR75 RPL14 RWDD2B RPLP2 RACGAP1 TAOK1 GAGE10 NUTM2F MYO3A C2CD2L PXYLP1 SLC25A13 CFAP68 ABCF1 PRX SOX18 DDX10 RPS27A SHOC2 OR10T2 ELK1 SLC25A33 CR1 SPRYD3 ZNF407 CCL22 ARHGEF19 KRTAP5-5 RFX8 SNX1 ZNF568 SLIT2 CAMSAP2 INKA2 SEC11C PRKAR2B GOLGA8A CPT1C BTBD19 PSMB2 OR2T8 MMP9 ALAS2 ANKRD9 TENT5D SLC6A17 FUNDC1 LILRA6 SEC14L5 ARHGEF40 TSR3 RPS13 STRN3 RPS4X C9orf40 COX17 PRKX ANKRD49 ACKR1 TRIML2 RADIL TMEM127 BANK1 SULT6B1 AGXT CXCL13 TOMM7 PIGF RPL29 GPHN NFXL1 MZB1 OR4F15 QPCTL TUBB4B RPS3A RPS18 LZTFL1 POLA2 LOXL2 RPL9 INHBA SLC26A5 RASGRP4 ARR3 CRABP1 DBN1 IER2 MED16 CXCR2 OPN1MW ASPSCR1 THTPA ZCRB1 CRCP CCDC80 MKX CBX6 CAPN7 ROGDI KRIT1 OR6Q1 SLC25A4 PDIA5 CDYL IMPDH1 RIF1 MSH2 GJC1 MRPL57 ZSCAN10 CPPED1 MMP19 REXO2 RPS8 ZCCHC12 PRR4 MAPKAPK2 CENPB HMX3 ACAA1 RPS21 GFM2 BNIP3L RNF7 OR51D1 TTC6 PKN3 LILRB2 IGLL1 RPL31 SMLR1 KIAA1614 KIRREL2 MMP3 PGC SH2B2 ITM2C OSBPL7 MAP6 FBXO11 MEDAG MIB2 RPL35A RPS9 KIFC3 KCNH3 RAP1GAP CPSF4L CLDND1 HOXB3 PABIR1 MRPL14 ANKRD54 RP2 AQP12B KIF6 ZNF778 GREB1 PALMD MAP3K4 EDDM3A TSFM FBLIM1 KIF11 PIK3R6 TNC TNRC18 SLC35C1 CSF3R LMO1 ZNF595 TBX6 SMIM41 UNC13D CUX2 TTLL3 UBE3C PF4 VCX KCTD11 DYRK4 TAF10 MAGEA2 OR7A10 OR1L8 CIMIP7 UNC119B SLC16A13 CCL1 DNASE1L1 UBE2D3 MEGF8 CSHL1 ZMYND10 CBFA2T2 ZNF354C OR2F2 GAGE1 MAN2B2 NHLRC3 CD79A MGAT3 HES4 TACR3 AJUBA PLG HSFX1 GATA1 EMC7 PMP2 PTP4A1 ZFAND2A TEX28 CCDC157 MYT1L JUND PRAP1 CSF2RA ETV3 FUT7 SPDYE5 ADGRG3

Column: 42003_2024_6568_MOESM7_ESM.xlsx-DEGs_LUSC_R_vs_NR-DEGs_between_LUSC_responder_vs_non-responder
Genes (504): HAUS4 EPS8 SERPINC1 TBX1 XXYLT1 EIF4A3 RPS6 TTF2 SLC52A3 GNB4 PCDH7 IL15 TRMT1 RAPSN TEKT5 PDCD5 CXCL6 SIGLEC12 KLK8 TTLL3 CDC42EP5 GPR87 PARP10 CCDC182 TIMM29 ESS2 HDGF NME8 TAX1BP3 STAT2 DPYD PYCR1 SELENOH EPHX3 MRPS33 PPA1 CARD14 EIF3E JPH4 ZNF107 RPS9 SLC8B1 SENP5 ZCCHC12 PLA2G7 MAP6 RACGAP1 POLR2J STYK1 RPL22L1 RP2 IFNLR1 OST4 ANKS6 ALPL BLVRA DSG3 EIF2A ZC3H3 PTGR3 RPL27 KLHL2 KRT10 PPIL4 SND1 UBA52 OAS2 TFAM SACK1C NAP1L1 CPT2 TRIM17 JPH2 TOMM6 TBL1XR1 TMEM234 SFN TNK2 PXDN SCO2 RHOJ ALDH1A1 AQP3 GOLGA8A ZNF385A EPPK1 RPS17 DPF2 MPZL3 OR56A3 RPLP2 IFI6 RALGAPA2 POLR2I RNF7 GALNT17 SLC4A11 TTC39A CYP1B1 PKDCC LRG1 PAK1 UQCRQ CXCR4 DBN1 AGK CEACAM7 SESN2 CAPN7 NLRX1 RPS21 SERINC2 RNF181 MYCL SPG11 IRX6 COX4I1 PRR7 DYNLRB2 RPS13 CLSTN1 IFI27 PLEKHA4 NFYC USP17L12 PITPNM1 DIO2 ATP13A3 ELL CHCHD10 USP48 S100A6 ALX1 PMP2 KANK2 GSKIP RPS24 FRA10AC1 DPT DUSP7 RPL17 RNF223 OSGIN1 AGPAT4 EXOC1 S100A7 ALDH1L1 IFITM3 TLX1 F2RL2 SACK1D RCCD1 SPON2 USP17L3 IFITM1 RPS15A EPCAM SENP7 UNC119B LSM5 MRPL33 TRIM59 IQCJ MRPS18A KIFC3 ACTN1 CLCN5 FXR1 RAB7B EIF4A2 MAGI3 NIFK OSCP1 COX7A2L RPL23 ACTL6A FGF19 COL5A1 LCE2D EEF1G DNPH1 HLF RPL4 SLC12A4 TNXB SLC7A2 TAOK1 NOL9 NTAQ1 ESPN NPM1 KRTAP12-2 YJU2B VPS37B SSBP1 ARHGAP11B EFHD1 ECHDC2 ASB8 KLHDC3 KRTAP5-5 RPL36A AJUBA RPS4X TRIM62 ZNRF1 KLHL17 AADAC SAP30L IRF7 ARHGAP31 USP17L11 ZNF704 RPL29 TARBP1 SERPINB3 LY6E CXCL1 IFIT3 NDUFB5 URI1 VWA5A KLRG1 COPS4 P2RY2 HEBP1 TRIM14 C22orf31 MMP1 NPDC1 SHF H6PD KRTAP11-1 FST TOMM7 TATDN1 PARS2 ZNF652 DSC3 RPS3A UACA ACKR1 MRAP2 RPL13 PARP9 ASCL2 ZNF414 LRP4 CES2 DESI1 RAET1E SPINDOC SLC38A2 RPS27 MDP1 ANG RPS12 RPLP0 UPK3BL1 APOBEC3A MMP3 RPS10 GSTM2 ERRFI1 ANAPC16 NAPRT CR1 GSG1 DCK LYPD3 GAL3ST1 OAS1 HELZ2 DEFB1 NACC2 SH3RF3 TGFB1I1 PARL WDR47 HOXD11 AKR1C1 TUB NHEJ1 CRNKL1 RPL14 SZT2 FBXO34 PMEPA1 NDN OPA1 MNMIP1 DDX60 MAP3K6 NCCRP1 ISG15 UBE2E3 MRAS SNX17 RUNDC3A APOL1 ACOT7 TMEM79 ZNF461 SPIB ACOX3 PRPS1L1 KLK11 SINHCAF MPIG6B ZSCAN10 RPL9 KRIT1 SBNO2 ATAD3C RPS19 LYPLAL1 OR13C2 FBXO6 ANTXR1 NDUFB9 RANBP1 RGS3 PSG5 ANP32E SMIM30 ARHGEF40 LSG1 TAC1 RPUSD3 ATP5PD ANKK1 ASGR2 ZNF707 TMEM40 GEMIN6 TP53INP2 PSMB3 HLA-DQA1 TGFB3 NMD3 RPL12 ZNF354C KLK13 NME7 IFI44 PAICS RPS3 TYMP RPL31 SHARPIN RPL35A TNFSF15 ARHGAP44 PLEKHG5 MEST RTL1 RPL19 VAV3 RPS23 AKAIN1 GPI UGT2A3 LY6D XKR8 POGZ RIGI GTPBP6 OLFML2A PI3 CCNI FBL TMEM127 MX1 MAB21L4 ST8SIA1 MIB2 CCDC157 CCDC190 ERCC6L2 OAS3 FYTTD1 CXorf58 PAFAH2 TNP2 PLG RPS2 SSR2 ECT2 RPL24 FKBP8 DNAAF5 TNC BZW2 CHST13 UCHL5 KCNJ10 MBNL1 MIS12 ZMAT3 STON2 PAFAH1B1 TRPV4 MPHOSPH10 CKMT1A FOLR2 PRSS23 FARP2 KCNMB3 FAM9C NT5C3B SIN3B OR6F1 GFY TACSTD2 ZNF185 SLC35C1 KCNG1 PPP1R3B BICRAL TFRC LDHB RPS18 IER2 EPHX1 NME2 HMX3 NCOA7 PRSS21 RAB2B ATP13A5 BGN NTN4 RSRP1 FUNDC1 RPS25 ATL2 SFTPB BOLA3 RPS16 CNNM2 GSDMC XG ROGDI RNASE1 RACK1 HSP90AB1 PCSK9 SHISA5 IKBKE NCMAP KLK10 COL12A1 RCHY1 TMEM140 TFB2M CLEC4A ATG4B BPNT1 KDELR1 DUSP6 MAP3K14 MRPL47 EIF3H PRDX3 DDX4 RGMA TOMM20 RPL28 IFIH1 DDIT4 AK6 FAT1 FBXO21 TOPBP1 RPS27A DRAXIN AKT3 INO80C SLC25A4 H2AC20 RPL38 AKR1C3 YBX3 TSPAN17 HS3ST1 PDE4DIP FBLN2 LHX2 KIAA2013 DYNLT2B TMEM50A KLK5 ATP6V1F ZYG11A FOXC2 SMAD9 COX6B1 RAB38 RPS7 ZBED3 SERPINB4 IFIT1 ZNF639 XAF1
